Gene lists read by software from the paper's tables and supplementary files (Rummagene). Names were converted to human gene symbols, whatever the organism studied; row order is not kept.

Genes (23): FGFR4, MYB, ETNK1, PHF6, TAL1, MYD88, TNFRSF14, MYOD1, LASP1, HOXD13, HOXD11, GPC3, TNFRSF17, MLF1, FANCD2, STIL, CD274, IL21R, RAD21, FAS, NR4A3, PALB2, PML
Column: msz099.nxml--Comparison
Caption: in the Cancer Gene Census (CGC; Futreal et al. 2004) which are highlighted in **table 5**  CGC Genes with dN/dS > 1 as Revealed by Pairwise Comparisons of Cetacean GenomesMinke:humpbackETNK1IL21RMYOD1PHF6Orca:dolphinCD274FANCD2FASFGFR4GPC3HOXD11HOXD13LASP1MLF1MYBMYD88NR4A3PALB2PMLRAD21STILTAL1TNFRSF14TNFRSF17

Paper: PMC6657726
